Paper: PMC11994317 (part 1 of 2)
Gene lists read by software from the paper's tables and supplementary files (Rummagene). Names were converted to human gene symbols, whatever the organism studied; row order is not kept.

Column: mmc2.xlsx-supplementary_table_1-Gene_symbol
Genes (964): MYO9B CSF2RB NDUFA7 UBR2 SLBP FBXO31 ICAM3 CST3 TCEAL3 SLC9A8 LLGL1 POLR2J3 MIX23 KIAA0513 MAGOH SAFB TREML2 HGS PTPMT1 FLOT2 LYN ATP6V0A1 AK6 TRIM11 MPC2 TLR5 AKNA MPHOSPH10 RBIS PLGRKT SLC15A3 CARD16 IARS1 CCDC146 TNFRSF1B PPIAL4A VAV1 BOLA3 OAZ2 TXNL4B IMP3 MALSU1 ATP6V1B2 TMEM14B SPATA13 PTGDR2 CALR ATG16L2 NDST1 TFF3 ST13 TRAFD1 RPS27A TRIM51 MRPL13 LSM3 DPM1 ARMCX3 PHF2 TLE3 U2AF1 ENSA POLR2J2 NDUFA3 LSM2 RPS15A TRIM22 RFX1 CEP131 NPEPL1 IL32 PDIA5 YTHDF2 SPCS1 SRP14 AP5B1 REM2 MRPL17 SIDT2 SF3B2 PIEZO1 RGL2 VPS29 RPL12 SNAPC4 OLIG1 MLLT11 HIGD2A KHNYN C10orf105 TMEM35B CENPW REXO2 ZNF438 FBRS GMIP CWC15 FRAT1 MED25 XPO6 COX17 IGF2R ARHGAP45 CTCF GYPE UBLCP1 LSM5 TRRAP G3BP1 OCIAD2 PUM1 PAK1 SLC25A4 ESYT1 BBIP1 PSMG4 TMT1A LAMP5 RPL10A KDM5D MRPS24 FRG1 PECAM1 KLHL18 TRIM8 PTPN2 MON1B LGALSL MRPL39 RBM5 VCAN ST3GAL4 DENND4B PPP6R3 ELF4 COLGALT1 EXOSC9 VPS37C HNMT STX3 TMEM120A SMG5 ZNF91 MRPS33 CARS2 COMMD10 GIMAP2 MYO1G OSTC MBOAT7 ITGAL CSF3R RPS24 SPP1 FGD3 SLC45A3 AASDHPPT MRPL19 RIPK1 COMMD3 MRPS21 POLR2H MRPL22 TMEM140 IGLL1 ANXA2R EXOSC3 CASP6 HIPK2 NDUFA2 MRPL32 TNPO3 LDHB NOD1 PON2 FAM50B PRKCZ ALG5 RAF1 RANBP1 CKS1B UQCRQ CLEC11A NME1 RMDN3 ACOT13 VBP1 LYRM2 KDM6A COX7C FAAP20 DHX34 AQP9 UBE2E2 GNG7 RASGRP2 SSBP1 SH3BGRL MBD6 MAP4K2 PLCB2 NAA35 GLT1D1 SORT1 TRA2B CAPZA2 RDH11 ARMCX6 HAPSTR1 MSRB1 THOC3 EAPP DGKQ NDUFB2 NDUFAF4 ZNF341 ANKS1A FABP5 MRPL36 CRYZL1 RPL26L1 PLXNC1 MPV17 CTDSP2 CA5B FKBP2 SLC2A3 PLCG2 MCTS1 ANXA2 CDC26 TUBB6 NDUFAB1 SEC61A1 DSTYK ZNFX1 VAMP4 POLR2G ZBTB42 TSEN15 ESD RPL26 SLC12A9 PSMB6 MED12 ANTXR2 BRIX1 VEGFB TIMM21 RPL35A NIBAN1 C19orf53 PSMC4 TRPC4AP PCNA TECPR1 ADAM8 MYOF RAB9A SMCHD1 TSPAN3 MNT NUDT9 MYC IFT20 CD244 SPATA2L MX2 C9orf85 ENTPD1 COX7B SYK YWHAB EIF3K MAST3 CD160 TGIF1 SSR4 UBXN2B RAB11FIP4 PSMG1 TMC6 ENY2 SOD1 VPS9D1 RPS27L SEC11C CITED2 CIC INTS1 NSA2 EIF2AK2 ITPK1 STK10 ERCC5 TIMM9 H2BC5 ZNF585A TXNL1 TAP2 PPIB UBL3 MRPS12 MPLKIP PLAGL2 SIN3B IER3IP1 MRPL20 SORL1 ID2 TNFAIP8 SLC8B1 TRMT5 TNFSF10 CUTA GATA2 CXCL10 CBX5 SLC71A1 NFX1 UBL5 OSGIN2 HINT1 RPS13 MGST1 MRPS28 MVP DDX47 MT1X CHST2 DCTN6 ITPRIP HNRNPUL1 BCAP31 LCP1 PPIL3 PARP14 TDP2 UFC1 MGMT UPF1 SLC19A1 PTPN1 GBP4 FAM53C TRMT112 LRRFIP1 RPLP1 PELI1 MZB1 PAPOLA MYO1F SSR2 ALPK1 INPPL1 UBA7 MGAT1 PLAC8 RPS8 MGST3 SNRPD2 UTY AK2 FMC1 HK3 CYTH4 AGO4 TCEAL4 C5AR1 MTOR IBA57 PLEKHM2 STX8 NOTCH1 HCLS1 MAPK9 CSRNP1 CTNNB1 NLRC5 ARL2 ETFB TBCA ZBTB17 ACP1 NBEAL2 LASP1 SNRPB2 RGMA GABARAPL2 ATG2A SLIRP SF3B6 DENND5A EIF1B DGCR2 DEXI HNRNPA0 SBF1 UBE2I PIM1 FAR1 TMEM63A BCL3 DDX23 SLC16A3 IL4R TATDN1 CDKN1C UBE2E3 MRPS18C ASCC3 LZTR1 DAD1 TNIP1 TYMS USP7 LSM7 NADK EIF3A MAL CNIH1 PPCS STAT1 ARHGEF18 CEBPB PPP1R15A PSMA6 SNRPF RPL14 HELZ2 CHD9 NDUFA13 CDC42SE1 GAR1 LRP10 TLR6 SNU13 MRPL48 PSAP LAMTOR2 MCEE HMGA1 MMADHC PPP1R16B CYTH1 RP2 MICAL1 MRPL50 LY86 MDH2 DCHS1 TOMM5 NDUFB10 SUMO1 MRPL24 UQCRHL PTDSS1 PCSK7 CHFR NARF NDUFB8 SAMD9L MRPL33 FHIP1B GIMAP7 MAGEH1 MAPKAPK3 TAP1 RPS28 SGSM2 EID2 UPF2 BEX3 CLEC16A DYNLL1 NTAN1 FAM162A PRDX1 SLC27A1 ACSS1 GNG11 RBCK1 NUP210 NCKAP1L RPS26 PTPRE WBP2 RRP12 SSH2 IFT25 DOCK2 SEMA4D TCEA3 RNF31 NDUFB9 RPL21 RABL2A PABPC1 HNRNPAB PANX2 CTSW KLHL21 PIGF PACC1 SPEN DPY30 GBP2 MANF SUSD6 TMEM167A SNRPN GLRX3 LSM6 ARHGEF2 EIF1 ATF4 ADGRG3 ARHGAP4 NDUFC1 WDR1 ENOPH1 COX7A2 NUCKS1 MIF NOD2 IL18RAP SLC45A4 CELA1 KCTD20 LAPTM5 MAP3K11 BATF2 PFKFB4 RPF2 NDUFS5 PER2 DDT SERF1B FKBP3 ANAPC15 LRRC14 RFESD TNFAIP2 RHEB BIVM RPL5 TNFRSF17 LYSET TP53RK CKAP4 NDUFA1 TSPYL1 PSMA3 SBDS GPX4 SRSF11 NOL7 ECI2 ABCA1 ANAPC16 NHP2 SHKBP1 HEBP2 H1-2 ABRACL ACTN1 RPAIN CETN3 SNURF PTTG1 PTGDS C15orf61 RPS17 EHD1 PRICKLE4 ERP29 VPS35 ITGAM NUCB2 TMEM243 COX6A1 IL12RB1 RGS18 S100A10 EDC4 ALG13 CXCR1 RWDD1 CA2 DENND3 ARHGAP19 GUCD1 CETN2 MXD4 EEF1E1 THOC7 SELL TTLL12 TECR WARS1 HDDC2 MRPS17 CSF1R PRMT2IP ZMIZ1 CDKN2C SERPINE2 CFAP68 AQP12B PNPLA6 CMBL RAD54L2 GTF2H5 PIGP CYB5A JCHAIN UBE2F SLC44A2 NCAPD2 DYNLRB1 LAMTOR5 PTAFR RPF1 FH NISCH NDUFA11 QDPR HLA-DPA1 CYP4F22 TRAPPC2B MXD1 IRF1 SEC16A UBE2V2 MRPL21 DRAM1 OXNAD1 HCK PHKA2 MYL6B TBC1D2B JARID2 TCEAL8 LRP3 PDXK NCLN EFHD1 ZNF319 SBNO2 RALB FAM133B NOP56 IL13RA1 COQ8A SUB1 PEBP1 PDCD10 EFHD2 TMEM160 PBDC1 FLII RNASE2 HPRT1 UQCRB OPLAH TMEM263 SUN2 ITM2A DBI TPRKB SYTL3 TMEM126A RPL23A ZBED1 PITPNM1 KATNIP APRT SIGLEC10 TMEM14C CUL4A NDUFAF2 PRPF8 LAGE3 BUB3 OGG1 REXO1 MYBPC3 BSG RTN4 RNASE6 SCAP ZNHIT3 CPA3 TMEM258 GNPDA1 CABIN1 WDSUB1 TPCN2 ZMYND15 MGAT2 SF3B1 ERAP2 GTF2A2 ERH WDR83OS C1QBP SEMA4A MAP3K1 SH3BP5L RPLP0 PRKX SYPL1 SETX WBP11 FOS CDKN1B MLLT6 SMIM11 IL10RA RPA3 MAT2B HDC NDUFA12 CCDC167 JAML EHBP1L1 DCTPP1 MYD88 PTMA F5 TRANK1 RPL36AL GNS WDFY1 TBC1D14 DYSF IDO1 DYNLT2B MARS2 ARAP3 ZMYM6 MRPL54 PYCR2 PRELID3B EML3 UQCRH IFI27L2 PPA2 COMMD6 NDUFS4 YWHAE TXN MMP9 DHX38 GIMAP1 HSPB1 FEM1C PAK1IP1 HIGD1A MIS18BP1 EIF1AX EDF1 VHL HSPE1 FBL CNPY2 SSBP2 GTF3C6 TMBIM6 PARP12 CCNH MRPL51 TSNAX COXFA4 ADGRE1 COMMD1 RNASEH2B PSTPIP2 SUMO2 ANKRD22 RPL17 IL17RA PIK3CD GHITM HSD17B11 BANF1 FOXN3 GAPT PGD ABCC3 HSH2D VASH1 METTL5 TYK2 GTPBP8 TLN1 BEX2 SLC43A2 TKT TIMM23 RBX1 PSMG2 JAK1 RPL37A COX6B1 TLR4 SDHAF3 PKN2 YTHDF3 PPM1F OGFR ANAPC10 GON7 RPL30 ADI1 KAT6A STAT5B NUDCD2 RPL9 EPDR1 IQSEC1 PARP10 SPOCD1 FKBP11 SLC9A1 CFAP20 MRPL35 AKAP13 SF3B5 PLEKHO2 PLAAT3 ASPRV1 DMXL2 TMEM126B EXOSC1 RPL23 STAT5A HLA-E LRRN3 NAA20 CKS2 RNF7 CPD RPL13 SEC61B YY1 STK11IP CHPF2 FASTKD3 TAF1D CDC42 UXT TNS3 ZFY PTS DUSP3 SH3TC1 PCNX1 EEF1B2 COX7A2L ACYP1 R3HDM4 NGDN KMT2B PKIA ZNF746 MRPL18 PELI2 CHST15 INTS3 GMEB2 RPS21 NMT1 ITPR3 CHCHD10 ZDHHC8 SKIC2 NDUFB7 PACSIN2 SLTM NREP CISD1 FLNA CSNK1G2 GNG5 PSMA1 TNFRSF1A COX6C RIDA CLC MRPL53 ARID1A DBNDD2 ZNF428 CNBP SNRPG KLRB1 TMA7 HOXB2 NENF CLEC7A PSMB7 ZNF467 UTP3 ACTN4 BEX4 CNIH4 POMP PDCD5 RNF181 CYBB WDR6 AP2S1 MAP7D1 PLCH2 MAP3K5 PDHB HINT2 EIF3H BOLA2 TSPAN13 COPS2 CREBRF TOP3B PSD4 TRIB1 SIRPA WAS STK38 OSBPL5 SEC61G CLCN7 FAM168B GBP5 SUMO3 NDUFB5 GEMIN6 MRPL47 MTX2 IL6R RPL7 MRPL15 EIF3M STAT6 TANK IFNAR1 RGCC TOMM6 NDRG1 NDUFB11 OLIG2 LGMN DDX60L LRWD1 MGST2 IFFO2 RXRA FES PTGES3 NDUFS8 RPL34 C18orf32 SRRM2 FAAP100

Column: mmc2.xlsx-supplementary_table_5-UC-blue
Genes (689): VSTM1 TCTN1 PCNX2 KLHL17 GPR68 MICALL1 PRR12 ZNF646 TRIM46 MPV17L2 ATG13 THOP1 DDB2 PAQR6 PPP1R12C TPM2 TEF XRCC3 CA11 ELMO3 LSS NEIL2 GZMB ACOT1 PLCXD1 ZNF683 MGAT3 EPN2 BRD3 GNLY STARD8 ZC3H12D ZNF3 PRR7 UBQLNL BTRC IGFBP4 ELAC2 USH1G CD27 ZNF579 FHL3 IDH2 SIM2 TBC1D17 PDE4A CLCF1 SPNS3 PLEKHG2 DLEC1 FCRL6 IVD KLRD1 CPT1B NCALD COLGALT2 LIN37 EBP C1QTNF6 ABCA2 CPTP ARPIN LGALS9B NPDC1 TMIGD3 DHCR24 RELA RDM1 TCL1A SPINT3 PACS2 HAPLN3 NLRP1 UBAP2 EFNB1 ACOT7 SPSB1 CEP131 MADD JUP TCF7 ZBTB16 SNPH ZNF775 MAN2C1 PGP EXD3 AGPAT1 APOBEC3G ALKBH2 SAMD4B FBXL19 RNF26 UAP1L1 PRICKLE3 WDR24 BRI3BP HTT ID3 HRAS DBP PLD2 ANKRD52 ALDH16A1 EPHA1 AKAP8L CAMTA2 RRP9 RER1 DEAF1 TARBP2 PLK3 BAHD1 KCNAB2 SLC4A2 CTSW KNOP1 ORAI1 YPEL1 SIRPG ZNF219 DHRS4L2 PMM1 GNA11 FARSA PCOLCE ELK4 PDCD1 HIPK2 CCDC86 PLEC LRP1 COQ8B SLC35D4 HRK CD1C DUS1L PLEKHF1 KIR2DL4 TRAF2 AGER OBSCN CAMK1 MPND SOX8 ZNHIT2 KRT72 PDCD2L PRRT1 DTHD1 NOXA1 FBXO2 NT5DC2 RPP25 ATXN2L PINLYP FCHO1 SRC RUVBL1 SOCS1 KRT73 MAGED2 PEX6 EHMT2 C3orf18 SUSD2 PPIE PDGFB ITIH4 ORAI3 EEFSEC TTC21A CXCR3 AVP MYO9A PTGDR2 SMYD5 PGA5 EEF1A2 POLR2J FBLN7 GATAD2B TRO TMEM204 BAGE3 KRI1 SCAF1 CYP4F22 TGFBR3 FMNL3 MATK BCL2L11 MAP1A WNT10A SMAD7 DDIT4 MC1R PTCH1 TLR9 PLEKHB1 DCAF1 KMT2A PHF1 LIG1 ST7 LY6G5B ABCD1 CINP IDO1 CLIP2 SPON2 ZNF385A USE1 RHBDD3 ICAM1 DAPK3 CCDC137 SEMA4F MMACHC ERBB2 HMOX2 PDE1B CPNE2 KDM5C SPHK1 FKRP PDLIM5 CD8B CTSA MFHAS1 CRYGS JMJD4 OLIG1 PIK3R6 RAB34 ZFTRAF1 KLHL26 HSD11B1L CTSF ACBD6 GAL3ST4 PSMC4 CLIP3 LPCAT4 IFNL1 SETBP1 RECQL5 POMZP3 LGALS9 ATAD3A PBXIP1 NEK6 ME3 GET4 LGALS3BP ZNF589 BAIAP2L2 D2HGDH RNASEH2A ARRDC1 MEN1 AVPI1 MXRA7 N4BP1 PLEKHJ1 OLIG2 MOV10 BDH1 CACNG6 KIR3DL1 FASLG RDH16 ADGRL1 HOPX CES4A PMP22 ZNF574 RPTOR GTPBP2 ENTREP3 LYPLA2 PNMA3 LSP1 NUBP2 GBF1 NAA40 CC2D1A POLE IRF2BP1 WNT1 POPDC2 SH2D3A LENG8 TBL3 TSC22D4 TTC38 PCIF1 BFSP1 CLMN SIRT7 HPS5 DYNC2I2 MRTO4 TOX2 P2RY6 VPS18 LY6E CCDC88B ADAMTS1 PATL2 RABGGTA CEP104 CCDC57 ACTMAP PTP4A3 ARHGAP26 FGFBP2 CXCR5 SF1 FSD1 INPP5B SCARB1 NMUR1 CCDC22 GPR162 ALDH6A1 ENDOG MIA3 TRIM3 ROBO3 SYNGR1 FAAH PAQR7 SIGLEC8 NDUFB1 CES1 AP4M1 SPATC1L ZNF335 LRRC45 VPS26B ZBTB32 CAPN15 BYSL BACE2 QTRT1 PRF1 C19orf44 KCNK13 LMF1 EML2 WNT10B C1orf159 MAD1L1 CCDC124 ZNF169 LTK SLC7A6OS GTF2I DPH7 UBTF SFXN2 RHOF HM13 ITGAD SLAMF7 IDUA TOP6BL SUPT6H SLC25A35 ARK2C FEZ1 ADORA3 AOC1 TMEM229B PTPRCAP WRAP53 TSPAN18 GLI4 RFNG KIF19 TFF3 THOC6 CAMK2N1 LRRC56 FOXD2 CD248 BDP1 SGSM1 ZNF768 SCAMP2 TSEN54 FAM174B ACOT11 COL6A2 KLRG1 FMNL1 CCR3 NLRP6 STOML1 CLASRP SAMD10 DHX58 SH2D2A HEXIM2 DHRS3 SERPINH1 POU2AF1 ZNF76 CACNB3 CCDC24 DCAF15 DNHD1 SYTL2 MTG1 MVD HNRNPL TARS2 ERCC2 USF2 PPP1R16A FCRL5 PI16 CISH ACOT8 BET1L CXorf65 TRMU OTOF NR1H3 IPO4 B3GAT3 TRAF7 THBS4 TMEM109 BAIAP2 TRIM47 SAMD1 IGSF8 EOMES MYO1C PTPN23 DCHS1 ZNF668 MROH6 FBXO41 AP5Z1 SMPD3 AP2B1 JOSD2 ZMAT5 PRSS53 LTBP4 CHPF AAAS FBRSL1 METRNL TIMM44 CLEC11A RTN4R ADAT3 LDLRAP1 BCL9L CPNE5 EVA1C TSHZ2 CLEC3B PTGIR CHD3 SART1 ANAPC2 MOGS TBC1D22A DDX11 DGKA MCOLN2 CENPT ST3GAL3 CYP4F12 CEBPE CD320 SLC25A34 SFI1 CD101 ADGRE1 LCAT G6PC3 DCPS PKD1 TMEM143 KDM4A PACS1 CLIC5 LRRC61 GSTM1 ACCS ISYNA1 SLC22A17 TAF6 PYGO2 CHTF18 KHDRBS3 CFAP119 DYRK1B FUZ TSPAN32 LTBP3 SLC1A7 SGTA FCGBP UBXN11 CDK5 MVB12B IL12RB1 CACNA2D2 ATP13A2 MCRIP1 CCL23 DAG1 AGPAT3 CDH23 LZTS2 TSPOAP1 ACP2 ANO9 PRMT7 VPS13D NTMT1 DCBLD1 CD8A ABCF3 MKS1 CKB TRIM65 TMEM94 CIZ1 CC2D1B RTBDN TMEM8B TAGLN SIRT6 CLN6 CNOT3 ABCF2 CRIP2 IQCE PPCDC ATXN7L2 KDM8 DCP1B MPST PUSL1 GZMH CNTROB AHDC1 ZFYVE28 YWHAE LRFN4 TSC2 ARMC5 SORBS3 OLFM2 ATP2A3 AP2A2 COG1 LGALS4 LYPD2 C1orf21 PLBD2 FOSB PSMD3 NRF1 BRF1 PYROXD2 TRIM28 GYS1 CYB561 PPP2R2B LAG3 DCANP1 CACNA1I CD22 NMB PRICKLE1 ETHE1 MAP3K14 HUWE1 SLC38A7 EDN1 NRM NEURL4 TRAPPC9 HROB ULK3 SPIN1 SYMPK EPG5 GFOD1 HYAL2 CDIP1 CEP250 RABL6 AMDHD2 ICOSLG NUAK1 FLNA TSPYL2 NOC4L SESN2 VILL FUOM MYOM2 MDGA1 FBXO10 P2RY2 TMIGD2 ZDHHC1 HYI CD4 SPPL2B NOMO1 PPIF CACNA1H SRGAP3 TUBG2 TRIM14 GPANK1 GIT1 SPTBN4 CAPN12 NBPF1 SNX8 TAOK2 BAK1 USF1 PIK3R5 YBEY DRD4 PGLYRP2 NLRC3 GTPBP1 LIMD2 ARHGEF1 GPAA1 RIN3 IFT172 DTX3 NFKB2 ENPP5 ITPA RNF25 SH2B2 ZMYND19 TNNT3 THAP7 DDX51 BMP1 METTL16 PTPN18 BBS4 ZNF34 GSTM2 LGR6 IFT27 RBFA TMEM44 APOBEC3C SWSAP1 POU2F2 LRTOMT PRRC2A MFGE8 UBASH3A RAB11B VAPB GPR35 ACTN4 SMG9 KIR3DL3 SLC35D2 IL21R PRPF6 NDRG2 MAP3K6 IER5L SIT1 DMPK SLX4 MARK2

Column: mmc2.xlsx-supplementary_table_5-UC-red
Genes (230): POLR2J2 FAM199X SACM1L OR52K2 CDC5L IFT74 PTGES3 PPCS JMY DCTN4 EDEM3 ACTR3 TAF1D SEC24A NMI ROCK1 ESCO1 FLI1 TLR1 ZBTB2 HNRNPA1L2 ZNF658 PKN2 SEMA3C KIZ PIGH DNAJC1 DMXL1 AP5M1 CPOX FRY SAP30 CYRIB MED21 MTMR6 TXNDC9 NUDCD2 GTF2H1 PABIR1 HDAC4 REL PTPN22 UEVLD DCAF13 RNPC3 MSH2 TXNL1 TRAPPC11 ECT2 TAF4B RAB33B ANP32A TMEM128 NAA50 ZBTB11 MOSPD1 MS4A4A SLK TMT1A TET2 TSLIG3A PPP1R12A HIF1A ACVR2A KDM3A CHD1 USP8 PMS1 PTMA TUBD1 TSPAN2 HAT1 C2orf69 NLK PMAIP1 CWC22 CENPW TRMT10C SLC38A6 ERGIC2 PLA2G4A ZNF226 RANBP9 SPAG1 PRKRA RANGRF RSRP1 ATP11B TRMT6 RABGEF1 G3BP1 PPIB ST6GALNAC3 ZNF430 ELOVL7 AKAP1 HNRNPDL EIF2B3 MPLKIP C1GALT1 NAPEPLD MSS51 BCL2A1 CEP57 SUMO1 LYSMD3 BOD1L1 UBE4A SMARCA5 SRSF11 FYTTD1 APOBEC3A LARP4 FCHO2 UBA6 H2AC7 GKAP1 ECHDC1 PIK3CA SNAP23 RAB18 LY75 DENND4C ARL15 OTUD6B CCDC142 CTSO MOB1B VPS50 EXOC8 C6orf120 USP33 ARHGAP18 ZNF124 NAA16 UTP3 VAPA CHD6 SP4 PPP1R15B FKBP3 HECA VWA8 FAM133B CYP51A1 ZNF844 DYNC1LI1 USP25 FAHD2A NKAP ATP11C ZFP36L1 PIK3C3 ATF1 AMY2A NEDD9 EED INTS8 B3GNT5 BBIP1 CLTC TDP2 VRK2 PNPLA8 HS2ST1 RANBP6 SYAP1 CD164 LSM6 AMY2B ZNF354A WSB2 LUC7L3 NR2C1 VPS37A CENPC ERMN ATP2B1 SAMD8 SLC36A4 MAP7D3 MCTS1 FGFR1OP2 C9orf72 DAPP1 ADI1 UBLCP1 KATNBL1 FAM162A IRF4 PERP TMEM167A KBTBD7 ANXA4 BIN2 SACS MINPP1 NDC80 GBP3 GLRX2 GALNT1 ARL16 P4HA1 SPOPL HSPA13 DNTTIP2 PDP1 HNRNPLL ACSL4 HMGB2 MSL2 GIMAP2 EIF1AX TRAPPC10 ABHD17B OSBPL8 UBE2B EMB RNASEH2B EAPP NXT2 FNDC3A MTF2 USP6 PIK3AP1 TAB2 ZFP92 WSB1 IER3IP1 COPS2

Column: mmc2.xlsx-supplementary_table_5-UC-turquois
Genes (1324): ACP1 PPP2R5B LIPF DDR1 SCARF1 CYP26C1 SEC14L4 SPRYD4 TMEM207 RAB3IL1 NF2 NOPCHAP1 LUC7L2 PAX6 SKI BPIFA1 GNG8 RNF122 MAGEA6 MORC4 SAMD11 CD151 MOS IKZF3 FOXP1 KREMEN2 ZNF784 INSR GSG1 SLC25A23 C1orf122 WDR27 APLP1 NMNAT3 ZNRF4 OR10J1 OR4B1 SLC45A1 RCC1L SYNDIG1L SLC46A1 LRRC1 PDK1 LRP3 TIMM17B CLEC6A ABCA1 TRPC5 ENPP7 KCNA2 PLA2G6 MET CCNI2 PDE5A LSAMP AQP1 ODAD4 GFRA1 WDR4 KCNV2 CEACAM21 OTUB1 DUSP2 OR7C2 IGSF6 TMEM47 PRDM9 PAX7 H2BC18 LAMA2 ATAD2B TIGD6 ADH6 UPK3A EFCAB6 IGF2BP2 RNASE3 ADAM28 SLC39A7 TMEM223 C1QTNF1 SLITRK2 SSX1 MNX1 SCRN2 AHNAK2 KLF1 OR52N2 HOXA1 FCGR3A FAM163B PLXND1 APC RAB20 ATRN CRACR2B PDZK1IP1 SORBS1 MEX3A FKBP8 SEMA6B CHMP4C STAC3 KRTAP5-1 PIEZO2 ASB16 OR52B6 FBXL7 GPR3 ENTPD5 HEMGN PIDD1 TBC1D16 CHCT1 ATP1B2 CIMAP3 DNPH1 TGFB1I1 NRXN2 B4GALT1 SGCA POU6F1 LRP12 MYO7B GSTO2 GFI1B XPNPEP2 TDRD6 TMPRSS15 OR2T33 MYCL SPNS2 CPXM2 RNF10 KCNJ14 CNKSR2 RFPL1 OR2W3 PLD4 SOX30 CNR1 SECTM1 KCNJ10 MB RGS21 LIMS2 SLC25A29 PDCD11 RAP1GAP HPN ARHGAP5 UGGT2 TCF19 TEKT1 FSTL3 AGFG1 CGA IGFLR1 MIEN1 B3GALT1 TAFA4 DPCD HPS1 TGM2 EPS8L1 PRADC1 SASS6 FGF23 GPR153 EIF1AY SLC38A5 TSPAN5 LDB1 EMSY ADAMTSL4 SLC22A1 PDE8B TBL1Y HCN4 OR7G2 PRR15L SLC9A2 HTR1D HEATR1 AFG2A TAMALIN GPA33 SYTL5 IP6K3 RUMY2 SHARPIN GNA14 SIAH2 NPPA GYPB RNF187 RHPN1 CTU1 DIRAS2 MEOX1 WDR86 PTPN5 CPLX2 ANG CFC1B PORCN MYEF2 MED25 IL5RA NT5C3B PPFIBP1 NRSN2 LTBP2 MAP2 KEL SPTBN2 XKR6 ZBTB7A CDC34 TMEM38A C1orf116 TSPYL6 PYCR1 ARFGEF3 RFT1 DIO3 LILRA4 GATA6 SURF2 PPDPF FBXO43 SCRT1 TPGS2 NME2 TMEM120A FKBP10 CCNT1 SDR16C5 DCAF12L1 BPIFA3 ORMDL3 ZC3HAV1L RNF123 MINK1 RIIAD1 ATP1A3 SLC35G6 SHE EPHA8 RNASE10 ADRA1B NOXO1 BSND ZDBF2 OTUD7B ARID5A COL16A1 C1QL2 EPHB2 LAIR1 TMOD1 RHCE ASAP3 MCOLN1 KCND1 UTS2 F12 LMTK1 DCLK2 EFCAB12 WASF1 ARHGAP11A ASB2 CD34 ABCA3 CHRNA6 DTX1 KCNG4 IGFBP2 FER1L6 CHCHD6 FCHSD1 FIBCD1 NLE1 AHSP TMEM145 CYP26A1 AMPH GJC2 RNASEH2C DSCAM MZT2A UNC13B PIP5K1B DOHH SWT1 CNGA3 TUBB4A ZCCHC10 EDDM3A EN2 DNAJA4 GPR156 MYBL2 CDH9 VSIG10 ABCC6 PLEKHA7 GDPD3 CFAP20DC GGTLC2 MAP2K7 H2AC25 FAM177A1 SEMA6D CRYM ANGPT1 CERS4 SPO11 TRIM10 INPP5F TEC KALRN PLPP1 RAMP3 AJUBA CCDC33 NAALADL1 GMPR BCR SPSB2 PCGF3 LIF H1-1 MIMS2 VSIG2 ASTL COL12A1 AKAP19 KCNMA1 SRRM5 PNKD S100A5 RNF111 ANKRD9 PRPF39 TEKT2 TXN2 PHKG1 SLC6A7 AGTR2 CARM1 ATP12A AMFR ACTL8 SPTB FAXDC2 UNCX AR SEZ6L2 SLC30A3 SLC5A3 NR2F6 TRIM36 RIOK3 BRICD5 PCBP4 AKT1S1 WWP2 ARHGEF10L TMPRSS11D ADRA2A GOLIM4 SLC25A10 CPLX1 AK4 DLX1 TRMT44 PRRX1 TCL1B TMEM233 YIPF2 ZNF213 CFHR1 KLHL25 MGLL SLC14A1 ADRA2B GABARAP CNNM4 DMTN IRX3 SMIM24 SPDYC MUC6 ANO7 ARL17A IKZF2 CYP11A1 TRIM49B LYZL6 RILP PTH1R CSPG4 PBX1 OSBP2 CFI FRMD3 PCDH15 LILRB5 COL11A2 PRKG1 TRIM58 DPPA3 SSX3 CALB2 TMCC2 LHX3 SERPINF2 HAAO BRINP2 PLAAT2 GNAT1 EHD2 HTR1E EFCC1 CACFD1 IGF2BP1 GLUL DKKL1 ANGPTL8 PTMS TBC1D25 SLC22A23 SYDE2 TRIML1 KCNH3 WDR45 SNCA IFRD2 HGD RFX4 LRRC15 MCHR1 UNC5C KIR3DL2 BSPH1 PLSCR4 DENND6B BOK MOSPD3 H3C7 NETO1 CARMIL3 TNRC6C TPSB2 APLN SMCP TPM1 IER3 ECT2L PARP8 GAD1 PLXNA4 ING4 TBCEL PRTN3 RGR SAMD15 ZNF883 DCUN1D1 ADCY10 SH3PXD2B TNFRSF4 ANKRD34A CSMD1 WDR35 FZD5 VWCE SLITRK1 PLA2G2D PTCHD4 STPG3 IFI27 CLRN3 ARL4A CYP2D7 TRIM17 MAST2 ADGRF3 PEBP4 DNAJC2 DPM2 GOLGA7B ENTPD4 NFIX MLLT3 UBALD1 CNTNAP3 SGCB LDB3 KRT75 NPNT HIVEP3 LGALS12 PAX9 BMERB1 TMEM86B COL9A2 GATA1 SCGB3A2 GNAL ALKBH7 TES CTSE OR2T11 AKAP12 FGFRL1 GRB10 DUOX1 RTKN TNFRSF10C AGPAT2 C8orf82 RNF112 VSIG4 RAET1E LRRC46 DIXDC1 SLC4A5 RPH3A SLC2A8 SERTM1 IGHMBP2 TBX22 TMSB4Y MYL6B GNG11 DACT3 ARL4D SLC2A7 FARP2 TOR2A FECH GPRC5B NR1D1 TRDN PODN DSG1 SSBP3 DKK3 OSCP1 CYP4X1 TNKS2 PKDREJ GMPPB ENO3 PKP2 ACP5 HIRA ITGB4 FURIN HAPLN2 JAKMIP1 RSPO2 POU2AF2 ESPN ZNF358 BSG SIPA1L3 PLVAP ALPI NYX SLC25A31 HOXD11 ZNF557 SOCS7 HOXC10 NOS2 GREM1 DCAF6 SLC48A1 GALNT9 APCS COL14A1 ST6GALNAC4 NT5M MOCS1 NUGGC ADGRG7 PGLYRP4 RUMY1 TGM6 FLCN RNF128 BAZ2A UMOD ZNF676 SNAI3 RBFOX1 C19orf33 RASD1 HDAC11 PANK3 IFT70A HACD1 TNFSF9 DIS3L2 EXOSC4 TRIM43 ZNF641 UACA CIMIP2B TNFSF11 VWA3A CPM NACC1 XAGE2 TNS1 CIDEC RHEBL1 OR5K4 GPM6A BEGAIN PDE6C FZD7 FBLN1 OCRL SLC27A5 NUDT8 CHST3 ZNF366 PTN TMOD3 KDM5D TSPAN1 ALOX15B PCSK1N HOXC6 CDCP1 MYOG HES4 SPRED3 MRGPRX2 CSH2 CFHR2 SCGN MAMLD1 ADGRB1 NKX2-8 P3H2 OR51S1 PCYT1A FAH IVL TRIM67 MYL5 FGF4 PF4V1 SPANXB1 HOXA6 SLC1A3 GLOD5 KRT1 BEX1 KANK2 ISL2 SACK1F CFL2 KIF14 CIMAP2 ADGRG2 MSL3 ETV2 KRTCAP3 MAGEA11 L1CAM PMEPA1 PHF8 OR10W1 EVX1 TMEM63B DOCK3 RAB1B TNNT1 C1QA FSTL4 EVA1B EPHX1 KRTAP19-7 CRAT RXRG MZF1 CXXC4 CALN1 JAK3 MT1E ZNF580 PPIL2 USP2 CTSV OR56B1 LMNA MCF2L2 ERO1B DLX3 DNAJC28 VSTM2B FIS1 SMPD2 PWP2 SPATA31G1 ALG12 PLEKHG7 PPP1R37 CAMK2B MXI1 WT1 ZNF716 TMPRSS9 PHLDB1 VWA1 OR11H12 CHST5 KLB INSM1 SCGB3A1 HOXC13 CDK18 ARFRP1 ENHO CAMK2A NPR1 TMEM198 GRINA PSMG3 TM7SF2 NUDT1 BPGM COL23A1 HYAL3 BMAL2 GUCA2A TMEM177 CMBL ASB11 LIAS TAAR8 TBX21 HBE1 HDX DPF1 NTF3 H3C13 PLEK2 DMD ROGDI EIF4EBP1 MLXIPL CBY2 NR3C1 OR2AG1 BMP3 RTN4RL1 SHC2 ALDOB STK32B MSI2 PRICKLE2 NCAM1 FKBP1B HBG1 ZNF8 PRSS21 RGL3 RIPK4 SYT15 C4A PPP5C TCF24 ISM1 GDPD5 AMPD3 CHML NKX6-3 FHL2 ADAMTS13 HBZ DENND1A ANK3 CLUH FARP1 PEX11G NFATC2IP HBQ1 PROS1 NPY5R SLC6A8 NME9 B3GALNT1 SLC6A9 RIMS4 SPMAP2 ELAVL3 FOXI3 C16orf96 MBNL3 UBXN10 PFDN2 SOAT2 ZNF385D BDKRB2 SYP BAD POTEC MTRF1L IGFBPL1 AXL TUBB2A SH3RF3 TNNI2 PPP1R1C MYO1B LY6G6C OR9A4 CLUL1 MAX ART1 KLHDC8A RBM8A ITGA7 C1QL1 STAC ZDHHC24 ADCK5 NUDT18 LRRC75B CBARP ENDOU PHOSPHO1 PTPN20 EIF5A MAP1LC3C TADA2A TMEM217 HEPACAM2 SREBF2 SYT2 OR2L3 SMURF2 BDKRB1 HBM DNAJC6 CTSD SOX7 BBLN PRSS55 CD3G SMOX GLB1L DNAJB5 WDR89 FAXC RNF186 MPDU1 KMT5C KNCN CACNG1 ADORA1 HMBS LIN52 ANKRD35 BLVRB SMG6 IL31RA ZNF630 SDC1 ATAT1 FAM86B1 AP2A1 TMEM158 NAPG MEGF10 SYT3 ZNF592 ZNF653 CIMAP1B RAB3A ANGPTL4 KLHL35 NRK EMX2 C19orf38 SV2B WDTC1 HBG2 CACNA1S SPA17 CRYGA LOXL4 STAG3 ZNF157 PROCR RD3 CLEC12A TRPV1 RAB3B LENG1 NCDN TYW1 GRHL1 ATF6B TMPRSS3 SLC26A6 CDC42SE1 SLC45A2 LDLRAD3 OR4D10 CAPG MECOM GLT6D1 AKAP3 B3GAT1 GFRA2 SLC28A1 CDKL1 CD200 HRH1 FFAR3 ICAM4 ANKS1B RNF11 NR2F2 BANF2 MISP OLAH RFK GPC6 KRTAP10-2 TTYH1 PSG4 IPMK CHRNB3 LNP1 MPZ FXYD7 ZNF432 IQGAP3 NCAN HAND2 RGS6 H1-3 PTX4 PDE6G CPT1A TNFSF15 MUC1 TMEM202 NTRK2 PTPRR TRMT61A E2F6 CBR1 SCN7A RFX6 HOMER3 TAS2R43 SESN3 H2AC8 PPFIA3 SPRN PM20D1 UBTD2 SRRD HUS1 COL20A1 PARD6A NECTIN1 SHISA4 HSD11B2 SH3BGR DLG5 CADPS2 ALB CIB2 FXR2 OR52E6 DOK1 TMC3 TMEM9 ANK1 GRB14 RIPPLY3 CRB3 LIG3 FRRS1 MYL4 PRRT2 NAPA CBX3 ATF5 GABRB3 CRYGB EYS APOC1 GJC1 F7 PLXDC1 KIF2C VSX2 FNIP2 SLC39A13 KCNN1 HDLBP PXDN ECSIT PIP5K1A STRC FAM151A AJAP1 RTF1 RORC ZBTB38 ASH1L MMP23B GRM2 TAS2R10 EZH1 TSPAN10 DLC1 FITM1 LRTM1 UBXN6 ADH5 CCNT2 BRME1 LRRN2 SLC2A11 DNA2 ACKR1 NXF3 RAMP2 UBOX5 FOXM1 ARL14EPL TASL CACNA1B PRKACA HNF1A PI15 SHOX2 MMAB PLPP3 FGA FERD3L CISD3 UBXN7 EIF5AL1 CHRNA2 TMEM150B UXS1 MCAT GAS2L3 RHCG P2RX2 DSCC1 LCA5 MFSD6L BDNF KHK KLC3 IL17C ROPN1B IRX1 FGF18 RIN1 NPRL3 CD300LB SDHAF4 KRT3 CDH16 ENPP1 PSORS1C1 EFCAB11 HOXD3 SMIM10L2A ZNF251 WNT5B SPRY4 MSX2 LDB2 RHD RASAL1 SLC26A2 NR1I2 KCNH2 DLK2 TTC7B POPDC1 PABPC5 TINAG MAF1 SLC25A24 ACTRT1 CFAP157 FOXD4 CNKSR1 MAB21L1 VMO1 MUC4 MXD3 SRFBP1 PRELP PURG FBXO16 ALX1 KCNJ16 LIG4 PRKACB TMEM114 KCTD13 PITHD1 SLC5A10 CACNA1D PLCB4 NKX1-2 SERINC2 DNMT3B IGFBP6 CDH24 OR51T1 CSTF1 MAGEL2 GPR146 ZFYVE16 TBC1D22B CNFN PAIP1 ANKRD53 OTOR SLC7A5 ARVCF GFUS HECW1 POLL PMM2 DMRTB1 CCL8 SLC16A13 ZER1 FBN1 GJA5 FOLR2 RBM41 PPP1R1B OR2B2 MAPK15 PTPRS FZD8 ACSS3 PXMP4 UTY PSENEN HOXB6 LCNL1 FABP4 COL8A2 TBC1D10B CA6 CYB5R2 KLF15 TBX18 TCAF2 CAPS2 ORAI2 EPM2A TMEM59L MTG2 TXNL4B ZNF713 CCDC9 DIAPH3 CFTR REN NAV2 CA13 GET3 DPYSL5 GFOD2 EPB42 CLDN14 KRTAP10-11 CCDC27 FAM174C OXER1 BEND3 KCTD11 UBE2O LUZP2 PLTP TRPM4 MLST8 BCL2L1 SLC7A8 CDKL2 CA1 CLRN1 NPFF MERTK SLC23A1 CDH20 E2F2 FXYD1 SMPD4 OGN STAB1 SPRR1A DUSP15 TRIM31 FAAP24 ZNF474 OTX2 H3C10 GCM1 SLCO1B1 HACE1 SELENBP1 CCDC69 NOBOX TPGS1 RNF169 SLC1A5 CAGE1 MOB4 C16orf54 ZNF718 BICDL2 SI CLEC4G ZRANB1 ITPRIPL1 IRS4 GINS1 TRPC4 DDAH2 SMTN RAB13 SLC16A2 XPO7 GALNT2 BRD4 CHST1 DNAJB8 SPATA2L CAPN5 FSHB KCNJ5 EPB41L4A KCNC4 GAA ARMC6 KIF6 AMOTL2 TRPV4 GUCA1A SUSD5 ANTXR1 DSP GTF2IRD1 PLK1 PTGS1 MROH8 CD1E FBLN2 DDX49 MARCO SHROOM2 CRLF1 CLDN4 GCAT TMPRSS4 CCNO CASP10 SFMBT2 IHO1 CLOCK CADPS SLC12A8 PRAME ARL17B ZBTB6 GLIS3 APOL3 DPP6 MPI CTU2 HAGHL BBOF1 STMND1 HOXD4 AGRN PGGHG OR10G7 SIGLEC9 NR2E1 TCHH CAMK1G RGMA NEDD4L SCT ZFP64 TMEM161B DRD3 VSTM4 ZNF80 NACA2 KCNK5 DAB2IP LRP6 SUN5 SDC2 SLA2 THRA SCTR
